Paper: PMC13173780
Gene lists read by software from the paper's tables and supplementary files (Rummagene). Names were converted to human gene symbols, whatever the organism studied; row order is not kept.

Column: 13578_2026_1562_MOESM17_ESM.xlsx-GSE96854_DEGS_HSCR_VS_CON-Tag
Genes (1724): POLD4 LAPTM4B HAND2 MOXD1 EFNA3 ARHGEF37 SOWAHC LCT CERS3 FZD8 APBB1IP CDYL GPX3 BSN FLT3LG ACOT12 KCNK16 SLC23A1 COL4A6 PHEX ARL11 USP54 SEPTIN1 MYRFL MYEOV GIP ESPL1 BAALC PTPN7 PPP1R14C HTR2B CDKL1 ARHGAP45 ADARB2 FGF13 MCL1 C22orf31 HOXA9 GUCY1B1 ARHGAP44 SLC2A1 PIPOX DPYD CD3E ZAR1 CLEC4M TFCP2L1 SLC28A1 KCNH2 PLPP7 SDC4 DCAF4L2 TNFSF15 SPTSSB COLEC11 SERPINB5 PRODH XPNPEP2 PHGDH MAGEE1 C3orf52 UPP1 TSPEAR GRHL2 KHK HYDIN SLC9A3 REN MASP1 GPR55 TUBGCP2 ESRP1 NOG EPHB1 SIX2 COL13A1 OAT OR8U1 BCL10 RFLNB SKAP1 DENND5B EIF5A2 GPR15 SLC26A3 PCDH10 FGF23 RASGRP1 BDH2 PCDH8 COL6A5 CA4 FADS6 LSS ABCC3 GGT5 SLCO1B3 SLC30A8 CLMN KIF17 HAND1 KRTAP19-3 EPHA4 BEST2 IZUMO2 ASB2 CPNE6 HOPX CDHR1 CD1E ECM1 TXK OR4F21 DMRTC2 RAET1G ESPNL LRRC8E IKZF3 KCTD4 SERPINA4 LEAP2 SPATA16 IDO1 CD5 PSD LCE1E NECTIN4 CLDN10 ANKRD23 TCF7 ANKRD35 MYADM CBS L1CAM SLC5A1 YOD1 OR4C46 DAB1 PIP4K2C USP53 CDH10 AFP TMEM59L HBEGF GLDN DEFB106A SIPA1 PNOC UGDH ADGRG5 KIF5A FOXA3 ACKR4 PITX2 TYRP1 RFLNA KCNG3 CHST9 ADRA2A STXBP5 ASAH2 VSIG4 ZCCHC12 GJB7 EML2 ENPP7 OR10R2 DHCR7 FAM151A PLXNA2 HTR7 RBP1 DLL3 TMEFF2 BSPRY MGAM CDH9 GSDME PM20D1 PLA2G12A SCN3B FANK1 TNNC1 POTEG EDIL3 PAX3 ACSL3 RBP5 PARM1 STK33 SLC17A9 AK7 DMKN CD247 ABI3 ACSM2B CD33 KLK1 RELN LMLN MDM2 PPP1R1A FOXD4L4 DNAI4 PXN SPACA3 GP2 VAX1 CSRNP1 CDH6 HOXD9 ENDOD1 ITLN2 OR7A17 KCNG1 DPEP1 SMARCD3 FNDC5 FSIP1 STC1 TNFRSF21 FRMD4B PPDPF CNTNAP3 AKAP6 KCNA4 RHOD TPO TFF2 KLF4 CRISPLD1 KRTAP21-2 MET DCDC2 CETP SLC17A8 BOC LMTK2 PNMA6A RERG PGAP4 LGSN SPRED2 TMEM74B TMEM44 CCR6 KRT2 HABP2 CDKN2C IGFBP1 SIRT4 SLPI LIPA SUSD2 KRTAP13-1 NXPE1 PLAUR OR2J2 EPHA2 PCSK9 TFAP2D MAST4 TLX2 CXXC4 HOXD13 PAK3 SPINK6 UNC93A RGS17 TNFRSF10A PEPD GIPC1 DYRK4 L3MBTL1 ASAP2 ATP13A4 SHISA6 CFB PDGFD PLCB4 BAIAP2 CDA KRTAP20-2 NAPSA TPTE OR8H2 ATCAY CYP27A1 GAGE12I DIRAS2 SYTL5 HLA-DMA SV2B TIFA LRRN1 NCLN PPIL6 GNAO1 APOA1 AJAP1 GPX5 RBP2 CTSV F3 RCAN2 CA12 SLC2A9 ZIC2 ELANE KCNJ10 SCGB2A1 GARIN4 INKA1 CSRNP3 TDRP AKR1C2 SMTNL2 CDH3 IFNA7 CNTNAP2 PADI2 KCNB1 SNORC SQLE SLC36A1 CMKLR2 EREG KIAA1217 SLC7A1 UBASH3A PGA5 FIBIN PDE9A NRSN1 GRAP MMP13 TRIM43 CHRM4 HOMER1 TMEM151A GFRAL STOML3 SERPINA7 RIMS2 SCML4 SCNN1G BHLHE22 EPHB6 ZBTB21 OSR1 GBA3 ABCC2 EMB LAMC2 LONRF3 CD7 FBXO17 RPH3AL CPNE8 C1orf115 RTN1 GATA4 GABRP IL33R CHRNA3 LAMP5 SCGB1D2 CACNA2D3 LYPD4 CYP2B6 ATOSB FBXO27 FREM1 WDR86 AQP7 FBLN5 BHLHE41 GAPDHS MLPH SPRED1 OR52K2 B3GNT3 FFAR3 UBD MCF2L2 KRTAP19-5 NPY1R SSUH2 FOXD1 RPS17 MAB21L1 CEACAM7 CABP7 PLEKHF1 ZFHX4 ARTN DPP6 CLDN8 SDR42E1 DBP FERMT1 SHH TMIE ALDOB NCR1 SMIM10L2A CCDC69 OR5AP2 GP9 PTCRA SLC47A1 IRS1 NUP58 CLDN18 ECEL1 ESRRG FOXA2 NET1 ADRA2B GUCY1A1 RLBP1 SI CBLN1 MSLN KIF1A HTR1F PHOX2A REM1 UCN2 CDH13 SPINK5 NBEAL1 OR51A7 SH3PXD2A KCNK3 GRAMD1B WNT1 SEMA4B FOSL1 ACTN2 VEPH1 NDST4 RENBP NRTN NECAB2 WFDC2 WFDC5 DDO GAN LYVE1 FXYD3 TMEM130 SCIMP NTRK2 TFPI2 FAM43A CALB2 TG CALCB LETM1 PRSS2 N4BP2L1 PRAP1 FBP1 CD207 SYNGR3 OR2J3 NCR2 AADAC FNDC1 USH1G VPS37B SORCS1 MS4A10 DDX25 WAS LDHD XCL1 LRRC4C DIO1 WNT3 BCL2L10 MLN CDKN1C RSPO3 SFN DEPTOR TREH UTP15 FGF7 GHRL SLC18A3 TMEM198 BIRC3 MAB21L3 HTR1D KLRD1 WHRN CRCT1 SHBG UNKL RHPN2 CA9 NEFL MPP1 BNIP3 RASGEF1A OTUB2 DISP2 AXDND1 CIITA DNASE1 IFNA13 NEURL2 SLC6A14 CDKL2 LGI2 SGCZ TMIGD2 RARB LIF FIS1 PLEKHS1 MOCS1 GALR2 PLA2G12B COLQ ARHGAP15 KCNN2 NXF2 C17orf78 GLIS1 RNF152 DHDH TFRC CBX8 PAX2 ARL5B IFNA1 RGS14 CIDEC NCR3 ABCG8 EXTL1 MYBPC1 DMRTA1 MR1 PYGL AP3B2 PURG TLX1 TCEAL2 GDF3 RXFP4 PAQR7 CD40 KRT73 LRIG3 ARHGEF4 SGPP2 KCNJ3 CCDC198 CD2 GRIN2C RALGAPA2 GALNT5 PDE4D EVL TMEM116 BMPER TNS4 OR51E2 SERPINE1 APOH MMP21 NIPAL2 ZNF831 CDON INHBB TMEM25 MAGIX TGM3 KRTAP17-1 DDX3Y GCNT2 FNDC3B RINL IL11 FOXN1 S100Z KIF26B SERPINA6 MYO5C TMC7 RAB36 ABHD12B USP17L2 GAP43 ADH4 BCL11B PTGR1 WSCD1 LURAP1L SNAP25 AACS TRIM48 DMRT2 NRARP GYG2 TLR1 JAG1 GDPD1 FABP2 FOXA1 ST6GALNAC2 PPARD AJUBA FEZF2 CANT1 REG1B SLC5A12 GPC5 SCNN1B OGG1 PECR NXPE2 ABCA4 C5AR2 RAB17 SCAMP5 ACTL6B FOLR1 FOLH1 MAP3K7CL AHI1 IGFALS ACSM3 ADGRG7 ULBP3 NAB1 DSG2 ABCG2 AMPD1 IER3 RIC3 JAKMIP2 DEFB105A TRPA1 PXDC1 KCNK1 MUC4 RAMP1 KIRREL3 CFHR2 SLC4A4 SLK ITGA6 CD300E SLC3A1 DKK4 FSD1L PIK3C2G ITPRID2 PRB4 EXPH5 CLIC6 SIRAL2 RPS4Y1 CCL5 FAM3B SCTR EYS ZNF688 TMEM217 ADAM32 CYFIP2 CNNM4 CD1A PROC PNMA8A ADH1A APOL3 POTED REEP6 PER1 OTC NTS KRTAP6-3 C8G SHROOM2 DCAF4L1 GRM8 IL20RA RHOV CHST6 RGN GLYCTK KRTAP19-6 P3H2 SLAMF6 GAS2 EFNB1 FGG GNG8 UGT2B7 TESPA1 ISL2 BRINP3 MAML2 SCN2B GDPD5 IRX5 TNFSF13B PROM2 CEMIP CLEC4F ABCG5 THBD CXCR3 CES1 GOLT1A KLKB1 FSIP2 ANKRD28 DUSP26 LY6G6C GPR88 CPA2 PDZD7 CEACAM4 TRIM29 SLC35F3 KRTAP19-1 LYPD6B SEPSECS ANPEP TPBG RASAL3 LY6H FAM135B OIT3 S100P CLEC4G FGD4 PGC PBLD SPRR1B SYNE4 CEP170B SEC16B PTPRCAP MAP2K6 YPEL3 BTLA TMEM132A PDE3B PPP1R16B OSR2 KRTAP6-2 NXNL1 NELL2 NAT8 AGXT2 KRTAP6-1 MRO SPDEF FLT3 MTARC2 CA2 TEKT2 TNFRSF11B GJB2 CAPN2 IRF8 HVCN1 PDE1B PLCD3 SPATA31A7 ZNF804A AMPD3 OR2A12 AQP3 CARTPT AZGP1 FCRL6 THAP8 SLC7A14 AMDHD1 TPSB2 DEUP1 LPXN AFM KCNC4 PIGZ KCNJ13 CRYGD GSN ZFY ACBD4 MS4A8 OR6Q1 CYP2A6 NAALADL1 BMPR1B PYY OR4C6 PWWP2B OR4D10 TACC2 FABP6 FGFBP3 CEACAM6 GTF2A1L ARSF PLCXD1 ABL2 UBXN10 CPS1 NOXO1 KRT81 OR4N5 TMEM179 MYRF MPZL3 ATP2A3 SIGLEC11 IGFBP5 TMEM220 POSTN DMTN F2RL3 LCK GPR82 MUC17 TSLP DNAJC5B PTPN1 HOXD10 ELOVL2 RAC2 CEND1 PNCK LRFN4 HTR4 NAGS PHOX2B GAL3ST3 DTX1 ADGRG1 CPLX1 NR2E1 GJA5 TMEM65 MMP17 FNDC9 TNN KRTAP9-3 ASB13 ASPRV1 HTR3E CRYL1 SLC2A5 NR1H4 FFAR4 PLPP4 NPPB NPC1L1 WNT5B CORO6 TFDP2 FAM135A CARD6 LDLR TFAP2B TLN2 CLDN2 HOXB13 SYTL2 RNF145 GATM CLDN14 TENM3 SPTLC3 AFAP1 SCUBE2 AR GPRC5B CREB3L1 EGFL6 JPH3 KIF3C HTR2A ARPP21 SESN3 NOX1 ATL1 CPM MLF1 GGTLC1 BLNK PPY TMPRSS6 DSG4 SLC5A2 NEFM GJA4 APOA2 RBKS NPFFR2 TPSG1 TM4SF4 CEACAM8 TRPM4 FGFBP1 IGSF1 MARS2 BPIFB1 OR1J1 PPP1R2 TMT1B TNNT1 TMSB4Y NFATC2 DPYS LRATD1 SULT2A1 BCAS1 SIDT1 DRC2 UGT3A1 CA1 ARHGAP8 PRKAA2 ADAMTS3 PMFBP1 UCHL1 DACT2 HMCN1 SCEL OR2T34 PTGS1 STYK1 LPO SLC6A4 ADAMTS5 DRC1 SCPEP1 MMP10 SEZ6L MST1R GDA ARFGEF3 TUB MAOB PLAAT3 GAS2L3 ENTREP1 SLC37A3 HOXD1 DGKG SFRP5 SPZ1 PRB1 SYT1 LHPP MIER3 SPATA25 HAPLN4 KLHDC8A ZAP70 GET1 TBPL2 SPRY2 TOR4A PAQR5 PADI1 ALPI TDO2 CRABP1 SLC5A7 SLC2A2 OR2T29 KRTAP19-4 MCTP2 SOAT2 ARHGDIG SPINK14 MBD2 ARSJ CEACAM20 F10 CABP1 TRIM51 SHISAL2A HS6ST3 TMEM158 KCNQ3 HAVCR1 IL36R PHYHIPL SYNPR HKDC1 CPT1C PGBD5 JAKMIP1 GDAP1L1 TFAP2E CKM PER2 EOMES CELF4 HMSD EVA1C PLIN2 RALYL FGF9 RNF175 PGGHG TRAT1 GPRC5A KLRG1 BEX2 SPOCK3 ODAM WNT3A PRL DEF6 KDM5B MMP28 CNNM2 LIPH KRTAP4-12 BMP3 MBOAT2 B3GALT1 TMEM61 NR3C2 PTGDR TH H4C9 SLC16A3 ATP2C2 GZMM CDY2B BPHL PDE6A SLC60A1 ADGRL3 SPMIP10 LRFN5 CHI3L2 MYO7A MAEL TAC1 MFNG RORB THEMIS PKLR SATB2 LIN7A THSD4 P2RY12 SDC1 FBXO44 KRT72 DAZ2 TF NT5E S100G NXF3 MYOF SCARA5 NT5DC3 LEFTY1 NEB TAS2R41 DSC2 GIPR DUSP21 CA13 LDHAL6B DNAJC6 CROT BAG3 SHROOM4 HPSE ANXA13 NXPE4 ZNF177 CD3D SLC7A11 KRT5 IFNL1 EPHA5 PTPN22 GTSF1 SYT5 HYAL1 IL19 KRTAP19-7 TECTA RFX2 SLC36A4 SLC10A2 CRIP3 GZMA PRSS35 SLC6A12 CD244 PPP1R36 MPZL2 ANO2 FAM117A CIDEB CHRNB4 ZNF821 SPX FOXJ1 CCDC190 CRYM CCDC60 SH3RF2 TP53TG3 OR1D2 CNGB1 XKRX EPS8L1 CALY CYP39A1 ADORA2B GPR15LG PFKFB1 IQCF1 SIRT6 ST6GAL2 SLC13A1 CDK5R1 ANKRD29 SLC7A9 SSX7 POMC LHFPL1 FAM199X DEFA5 SMOX RNF182 FOXD2 XG KLRB1 SPP1 SLC30A2 FGL1 CD1D OR10G7 SOWAHA DACT3 OR4N2 ROPN1B ECM2 TMEM108 PLA2G10 HOXC8 MFSD6L SACK1C APOD TFAP2C VSNL1 MAB21L2 KLHL34 BRSK2 PTH1R LRP11 SCD5 TTC39A LRRC49 NRAP SYTL4 APLN IL1R2 SCRG1 CARD11 CCK APC2 KYAT1 AQP11 OR13C2 PLB1 MAPRE3 CYP3A4 CYP4X1 ABCD2 LTA LAMA3 OR2L3 WNT11 MROH2B ITGAL HOXB4 MUCL1 SH2D1A CRTAC1 CPNE9 BEX1 OR10G9 PRAM1 KCTD10 UNC5C REG3A TBX21 PRAC1 RIMKLA TKTL1 THRB AGO2 F7 MMEL1 IL1RAPL1 SIRPG RAB11FIP3 ANGPTL1 C12orf75 RASGRF1 PGF APOBEC1 SERPINA1 FBXO2 DCSTAMP OR2M3 EFNA5 BARHL2 C3 VRTN PDE6G CCL11 TRIB1 SERTAD2 SLC44A2 MYB ILDR1 CNOT12 ITGB6 S100A2 AGXT GPR3 GCNT4 MSX2 FSCN2 AIG1 PRR16 MLIP VIP HAAO RBP4 ULBP1 ASB12 ABCB1 KLK15 GZMK ACY3 GNG3 QSOX1 GPR65 APOBEC3H SULT1E1 CEACAM5 NRG1 PRF1 GNAZ ATP6V1G2 HGFAC CYP2C9 RNF180 PLK3 SERPINF2 CCDC85B NR0B2 GATA5 SLC26A1 CRISP2 PIGA NPSR1 FAM3D SLC34A3 IGSF21 VWA2 RAB42 HPS3 ABCC8 APOBEC2 ELOVL6 PRSS58 FGA ZNF441 ABCA6 RGMA CLDN12 ALDH1A2 TAGLN3 TPSAB1 PCDH20 SYT4 TACR2 SLC34A2 EHF CKAP4 FOXE3 GATA3 ELF5 VTN HTR3A CREB3L3 CLECL1 IGSF10 NRXN2 RELCH FOXS1 SPRR1A RAB3B INSL5 ERVW-1 PPP2R2C MRAP IL13 AIFM3 PRSS22 KCNIP1 DHRS9 GJB4 DOCK3 BDKRB1 SDS PPM1L VPS37D L3MBTL4 FMO2 PRR5L OTOA LHX2 CEACAM1 HRH1 ADM FA2H FMO3 SLC39A2 KRTAP23-1 ADGRG4 ZEB2 GHRH SUSD4 BRDT OR4D9 KIZ SLC10A4 CIB2 KRTAP13-2 DEPDC7 GNA14 SBSN CD8A ANOS1 CYP2C18 CWH43 ZDHHC23 IDNK EFNB2 LPAR3 C5 SSX1 OR2AK2 ESPN TIGD3 GAL3ST2 CYSRT1 LY6G6D SEPTIN4 GRAP2 HOXC9 SLC51A HECW1 OXT APOA4 VAMP1 PRB3 RASSF9 CLNK NLRP6 CPO SMYD1 BTN1A1 NMU INA DPP4 MAFF TIGD2 MAPT NLRP7 RAPGEFL1 MFHAS1 PCOLCE2 FSD1 PDK3 ADAP1 DGKH SIPA1L2 SLC35D1 RAB39A CERS4 ZNF546 CRH CYP4B1 BPY2 TMEM37 AKR1C3 ALKAL2 DNAJC12 RAB6B ZNF22 APOBR SPATA12 EPHX3 MYPN COX6B2 RAB8B REEP1 ACSL6 TPPP3 TNNT2 SLC6A20 ZBTB10 LCE2A CPNE4 MAL2 FAM13C PANX1 IKZF1 NEBL MANEAL GRM4 HGF APOC3 PPARG PRPH STK31 OR8D4 VEGFD VSIG2 ERBB4 WNK4 HOXB2 UCN KIF25 APOB OXGR1 CCR9 SLC15A1 SLC9A2 KDM8 MMP19 STMN2 BEND5 DSG3 PLAAT4 SLC6A19 ACP3 GSTA1 PI3 CPNE7 HIF3A CD177 AREG C6orf141 FAM131B WFDC3 JPH1 EEF1A2 MICAL2 HOXB9 GPR174 SLC35A2 VSTM2A GAMT CEL GIMAP1 RHOXF1 ST3GAL4 HSD11B2 KCNF1 PLA2G1B TKFC AGT SNTA1 TTC9B GPR42 FETUB GNE SP8 B4GALNT3 TEKT5 EGR4 GLRB MS4A12 ART4 CFTR CCL1 SSX4 GLS MEP1B HES4 LPGAT1 ST6GALNAC6 GCNT1 CCL25 LRRC75B FMO1 LIX1 RASL10B CORO1A MLXIPL ITIH3 SEC14L2 P2RY13 ANKRD22 CASQ1 SLC35E4 CA10 APOC4 ERRFI1 CLEC9A B4GALT5 HSD3B1 ZYG11B RAB40B OR8U3 KCNIP4 LANCL3 UTY SPAG1 MCOLN3 NGB HOXA13 MME FAM78A HOXA11 APOM LRRC27 IFNA10 AQP8 CLCN4 TWIST1 POTEA P2RY2 CELSR1 PTGS2 FGF19 NSG2 RPRML KRT13 GALNT14 KRTAP10-1 GABRB1 LPCAT4 OMD RAB33A ADAM9 SCN8A MYO1B CTNNA2 TRIM49 SALL1 ENO3 REG1A AHCYL2 DSPP C7 ESYT2 DNALI1 SLC6A15 KRTAP20-1 RET FOXN4 NRXN3 HSD17B14 CFC1 TAAR9 ENPEP GPR158 G6PD CRTAM IFNA4 KCNH6 DCAF12L1 ACVRL1 LRRC3B IFNA17 KIF13A TTLL12 KRTAP2-4 CPA6 CHRDL2 DEFA6 CNDP1 SLC22A24 RAB39B MEIS1 ARL14 RASEF CDHR2 NUAK2 HACL1 NPVF WIF1 SYN2 FGB IPCEF1 HEY2 ANKS1B TMEM139 NKD2 OR5M3 CD96 SERPINF1 TMEM41A RAB29 RHOBTB2 FEM1C CCNYL1 OR51B2 CAPN12 RHOB NHLH2 REG3G PLEKHN1 SSX5 MOGAT1 DYNLT5 ZNF503 PYGM SOX6 CELA1 SLC16A9 UGT3A2 TTPA SASH3 TCP11 PCBP3 PRKG2 TM4SF1 HK1 STMN4 GJB5 TRAF3IP3 CD200R1 CRY1 GPR18 NXNL2 GPD1 SLC5A11 PHLDA2 HEXIM2 GRK7 SLC16A4 AKR1C4 BHLHE40 UGT2B10 PHLDA1 CD3G VANGL1 DAO NTSR1 TYR REC8 RIIAD1 GCHFR GGH BCAN OR52N2 MAF CHODL TMPRSS15 ADGRV1 DHCR24 ELAVL4 CIMAP1C AKR1C1 FHL2 EDN2 KCNK17 HEBP1 TFEC MAN1C1 NR0B1 SEC31B ACSL1 MSI1 DOP1B TM4SF20 KRTAP21-1 ITGAE BRINP1 PIK3IP1 TSC22D2 ASPA FASLG FLRT3 CA7 TAS2R40 CDH2 C6 EMP1 UNC80 NMBR GC SLC39A8 CAPN9 NCF4 HPS5 ELAVL2 ABHD8 IDO2 KRTAP3-3 OR2T4 HOXC10 PRDM16 KIF27
